Paper: PMC4955880
Gene lists read by software from the paper's tables and supplementary files (Rummagene). Names were converted to human gene symbols, whatever the organism studied; row order is not kept.

Column: v1.xml-Table_1-Gene
Genes (6): ANKK1 TPH2 DRD1 DRD2 CHRM2 DDC
